Paper: PMC6796454 (part 2 of 2)
Source: Rummagene, which extracts columns of genes from supplementary tables. Genes are given as human symbols even where the study used another organism, and not in the table's order.

Column: 40478_2019_819_MOESM9_ESM.xlsx-66_metabolism_genes-List_of_the_66_genes_significantly_correlated_to_the_tumorigenic_score_across_all_GBM_cells_as_well_as_all_GBM_tissues
Caption: genes overexpressed in TumHIGH GBM cells and tissues, 78 encoded metabolic enzymes (Additional file **9**)  Additional file 9: Correlation of the metabolism genes overexpressed in TumHIGH cells and tissues with the tumorigenic score
Genes (66): PHGDH, PAICS, ACACA, PIP4K2B, ITPK1, RIMKLB, RRM1, FADS2, INPPL1, PIK3C2B, CTH, AGPAT5, PIK3CB, LFNG, POMT2, MTMR1, CHKA, IVD, EXTL3, ELOVL2, MTMR3, MTHFD1, LPL, POMT1, PCYT1B, GUCY1A2, ACSF3, MVD, PANK3, PIGQ, GBA2, PIPOX, SPHK2, NDST1, MBOAT2, AASS, PIK3C2A, CHST7, PDE4B, GATM, ABAT, CHDH, ACLY, B3GAT1, PDE9A, ACSS1, PANK4, PLCE1, NNT, PPT2, PLCG1, DHFR2, ALDH6A1, CBS, ACAD8, SDHA, FASN, ASPNAT, ACSBG1, CHST10, GLDC, AHCYL2, CKB, GPT2, CPT1C, MAN2A2

Column: 40478_2019_819_MOESM9_ESM.xlsx-27_lipid_metabolism_genes-List_of_the_27_genes_coding_for_enzymes_of_the_lipid_metabolism
Genes (27): CHKA, ACACA, MVD, ACSBG1, ITPK1, FASN, PLCG1, PIK3C2A, LPL, PIK3C2B, PIGQ, PLCE1, CPT1C, SPHK2, PPT2, MTMR1, FADS2, AGPAT5, PCYT1B, INPPL1, MTMR3, ACLY, PIK3CB, PIP4K2B, ELOVL2, MBOAT2, GBA2

Column: 40478_2019_819_MOESM7_ESM.xlsx-Genes_OE-_TumHIGH_cells_tissues-Genes_over-expressed_OE_in_TumHIGH_GBM_cells_as_well_as_tissues
Caption: corresponding to the distribution’s mean (Fig. 3a), which delineated two groups of 654 and 3**7**  Additional file 7: Genes differentially expressed between low and high tumorigenic GBM cells and/or tissues
Genes (1674): LFNG, ZNF546, TMEM255A, SPEN, NAV1, PTPN23, AXIN1, TMEM121, BRCA1, SH3BP4, DDAH2, NEO1, TBC1D20, MASP2, FEM1A, SRGAP2, TRIM33, CDT1, DNASE1, RPH3A, NR2F1, P2RY1, ZNF587, FBXL7, ZNF444, PARD3B, NSF, ZNF615, PPP2R1A, OLIG1, ZNF746, LHX2, ZFAT, ACTN4, RBM42, MAZ, ZNF548, CLSTN1, SPIN3, TATDN2, ACSS3, SLITRK3, TEDC1, SALL1, ZC3H18, PDZD2, NRARP, WDR18, GPATCH11, TOP3A, ZCCHC24, POLR1A, SLC24A3, PRDM16, SNRK, PHF10, MSH2, NKIRAS2, FCHSD2, PABPN1, RTL6, BMAL1, NIN, NBPF1, TTC28, ALMS1, MAGEF1, GDI1, CIRBP, ABCD4, ZNF772, XPR1, NR2E1, CNOT6, TUBB2B, ZEB1, UHRF1, ELP1, PNMA2, WIZ, DAB2IP, NDRG4, EIF4G3, NLGN3, MKLN1, MIB2, NBEA, BICRAL, ACACA, NCKAP5L, EXOSC10, ZSCAN29, UPF3A, SYT11, RNF40, VPS26B, RUBCN, PAK4, SET, TLE2, GTF3C1, OBSL1, SLC22A17, KIAA1958, CHD3, PTPRA, ZSCAN12, SRPK1, TRIM27, CUX1, CLCN6, DRAXIN, GOLGA1, ZC3H14, TRIM28, EXOC5, TSPAN5, SDC3, ZXDC, PTPRZ1, DHFR2, SHISA6, BARD1, ZNF428, ZNF638, VSIG10, SLC6A9, CNGA3, OSBPL2, HNRNPD, CAND2, NBPF14, ROCK2, PNMA8A, STK36, BMERB1, KEAP1, LATS1, WDHD1, NBAS, SEMA5A, PDZD4, PPP2R5A, SLC6A11, AKAP8, XKR6, BTBD2, FAM184A, CBFA2T2, ARHGAP39, ZNF30, METTL3, RAPGEF2, KIF3C, CSPG5, USP28, D2HGDH, GPR75, PRKD2, GRIA2, TOGARAM1, CPXM1, CPNE2, ETV1, EPHB3, HIVEP1, MTSS2, MARK3, NLE1, TMEM59L, WDR82, POMT1, ZNF608, DCLRE1B, ARHGAP21, HELZ, IQGAP2, NASP, GATAD2A, HERC2, ADCK1, KIF2A, AP2B1, NOTCH1, POLD1, ANKFN1, PRKD1, MTOR, EXOC4, BCORL1, ZNF292, YEATS2, LSM14A, SMARCC1, NRDE2, GTF3C2, MBD1, RAB5A, LSAMP, MBOAT2, ACAD8, FMNL2, ZNF775, KNTC1, MTBP, ANKS6, FBXW11, GTPBP3, PCNX4, SEMA6D, CRK, FAM120C, ANKRD36B, BLTP2, HERC1, MYH7, TET3, LIG1, FMNL3, RNF216, IQCE, PEG3, LCLAT1, KIAA1143, RFX4, MFHAS1, DPP8, SNRNP70, SMAD5, DOHH, ZNF408, CUL3, ADGRG1, SECISBP2, ASIC1, ANKRD17, ZBTB47, POGK, HMG20B, FAAP100, BIRC6, RIMKLB, PIP5K1C, TMOD2, MTG2, AATF, RHPN1, DYNC1H1, ZIC1, PODXL2, SOBP, NUP214, TNRC6B, TSPAN12, LDLRAD4, MED12L, ZNF302, SIPA1L3, CNOT3, NUP210, TAOK3, SOX21, NRXN1, FMR1, LRATD1, SV2A, WDFY3, NIPBL, DYNC1LI2, NOVA1, REPS1, ZBTB10, GIT1, PHF21A, SBF2, FBXW8, FAM110B, TNFAIP1, NUP153, HEPACAM, CWC22, ATXN1L, ZNF264, MED24, PAF1, GNL1, NNT, LRP5, LEO1, LRRN1, SLC39A10, ZNF75A, GLG1, ARHGEF1, LIX1L, ANKIB1, CLPB, ZNF175, RAVER1, MAGED1, PTOV1, MARCKSL1, LRRC4B, ZSCAN22, YJU2, DMTF1, RNF4, ZNF74, ZNF780B, ZNF862, NKTR, NFATC2IP, BCR, ZIK1, ZNF337, SASH1, ZNF580, ZKSCAN1, DMAP1, ZNF521, UBE2G2, ARMC5, NEMP1, FBXL18, SKI, PGGT1B, FAM111A, TMEM161A, ZFP14, THSD1, ARHGAP33, GPSM1, MAN2A2, RABGAP1, ATP9B, FOXM1, PCDHGA1, LIMCH1, DISP3, OLIG2, EPB41L5, BRD2, NOTCH3, PRR14, GFM1, HEATR5A, ARHGAP31, TERF2, PTAR1, CAD, RBM6, RBM14, EEF2, CUL4A, ZNF148, MCC, ELOVL2, CHD4, CCDC93, ZNF317, UBQLN4, MTA1, PTPN13, ZMIZ2, KIF7, FOXO3B, TOM1L2, SCAPER, CDC5L, KLC1, CHD8, HOOK2, MYO10, JMJD1C, PDPR, HIPK1, DDX54, CENPB, LRP8, PSME3, REST, POM121, HP1BP3, FKRP, NSD1, ARNT2, EML6, RALGPS1, USP24, MED14, TRIM9, EPN2, CIZ1, GSPT1, SLC1A2, ELN, DCPS, SLC25A25, TLE6, PCDHB9, ARHGAP42, TRAF7, ZNF419, PPM1L, TRIM37, NPTXR, DDR1, EXOC2, AQR, BRME1, GLI2, ULK3, RBM12, CCDC88A, TRERF1, RBBP6, CCDC150, DST, TAF1C, RHBDL3, COPG2, SF3B2, SLC16A2, SMCHD1, BRINP3, DCC, SLITRK2, TP53BP2, ABAT, VAV2, GTF2H4, CHERP, SOX4, ZNF417, AR, MCM7, ACAP3, MARK4, FRS2, ZNF585B, BMPR2, RYR3, STRIP2, PDLIM5, ZKSCAN5, MID1, AFG3L2, JARID2, TRIP11, OSBPL6, FOXG1, CKB, ZHX1, SLC38A3, MAP4K3, SURF6, SLC38A12, LRRTM2, NRXN2, GNA12, ZNF219, DLC1, SUPT20H, CASKIN2, ASPHD2, UPF2, SLC20A2, JAKMIP2, GRIPAP1, DENND5A, STAU1, SARM1, SMC1A, USP19, FJX1, ADGRA1, BRF1, RECQL4, GATAD2B, KCTD15, GPATCH1, SUPT6H, LEMD2, MPPED2, SYNCRIP, PCDHB10, MCF2L, DOT1L, ZC3H7A, POLR1B, ZBTB33, ZNF793, UBR7, ZXDA, SNW1, PHF14, PAICS, PPP5C, PDCD7, AARS1, COL28A1, ZFP64, DICER1, RORA, KBTBD2, TANC2, CDC23, GAL3ST3, PITPNA, DZIP1, TCF12, FLRT1, KHNYN, ZNF776, HNRNPA0, MLLT6, LONP2, RNF20, SLC25A44, NFRKB, RERE, ELAVL1, CC2D1A, NSD3, HTATSF1, ST3GAL2, AGRN, CPSF6, FZR1, DIPK1C, MED26, PCDH1, ADGRV1, SLC12A6, BOP1, NUP93, ZNF197, LRRC8A, DBN1, ZNF687, RFX7, EFTUD2, GRIK3, SCG3, C2orf72, LDLRAD3, PRR11, ZFP2, SOX5, IFT38, ASIC4, FMN2, UBTF, CDC42EP4, DENND2A, DCHS1, TCAF1, CS, CARMIL1, MEOX2, ARHGEF7, ZNF43, RAF1, DDX6, CDYL, NFIX, FAT3, SSRP1, UNC13A, SUZ12, FTO, SPPL2B, WNT7A, NPAS3, EZH2, NPDC1, PHF12, PKN1, CCDC14, PALS1, PHGDH, CHAF1A, SP2, TTYH3, PCYT1B, STAG2, NLGN1, TBX2, PIP4K2B, BEST3, NES, NEDD9, LRRN3, YES1, FIZ1, PUM2, MANEAL, CDH6, PPT2, NTM, DHX36, ZKSCAN8, PTN, ZMYND11, HDAC6, STON2, KIF13A, MED13L, MGA, PGAP1, ARID1A, TMEM132B, ZNF227, TRAK1, WRNIP1, INPP5E, NFIC, ZBED3, RHOBTB3, SIN3A, SETD2, CHEK1, SMAD1, TOP1, TAOK2, CDH2, ZNF326, ZNF662, ZNF592, SREBF2, TRRAP, NCLN, LSG1, MAGI1, RASGRP1, POLR3B, KPNB1, GPATCH8, SCRIB, ARVCF, HEG1, KCNA2, TRIM62, IGDCC3, HIP1, C6orf89, ICE1, ANP32A, PATZ1, NUMA1, MAD1L1, CCDC97, KHSRP, THOC2, SPHK2, HEATR5B, POGZ, MBD3, AREL1, MYO5C, PIK3CB, NTRK3, VRK1, CEP170, EEPD1, SLC12A4, RIC8B, AP2A1, BCLAF1, ANP32E, WDR3, KIF22, PDIK1L, NCOR1, RHOJ, CCDC47, CELSR2, QKI, HMG20A, POLRMT, ZNF875, CSNK1E, FOXN3, COG1, XPO6, PAX6, DMPK, PSIP1, TTYH1, ASCL1, KLHL28, RPRD2, MN1, VPS13B, PANK3, MDGA1, JAM3, SAMD4B, F2R, CHD9, SNRNP200, SMARCC2, PPP2R5E, ZNF446, ALDH6A1, LETM1, RSF1, KLHL25, ARIH2, EXT1, OSBP, ARFGAP1, SH3GL1, CNTFR, ITPK1, INPPL1, FUS, STAT5B, NOTCH4, EPC2, FARP1, HDGFL2, RFTN2, KIAA1549, TAF6L, QSER1, POLR3E, NDST1, CDCA7L, MYO18A, ZNF853, SMC6, GLYR1, LARS2, CYTH2, ZNF17, KLF3, ROBO1, MLC1, DHX8, USP42, LMNB2, NCBP1, FERMT2, ALDH7A1, DNMT1, NKD1, ERF, KLF15, NLK, DIRAS1, EXTL3, ZSCAN9, SAE1, SMAD3, ZNF827, PTPN11, CDH10, PCDH9, AFG2B, ARHGAP32, ZNF384, FAM234B, TAF4, TMCC1, HDAC4, ZNF497, ENAH, MINDY2, LRFN4, E4F1, UBIAD1, NONO, DUSP16, ZNF414, TRMT5, HNRNPA2B1, AHCYL2, CASP2, EYA3, KANK1, ABCA3, QRICH1, UPF1, THOP1, ZNF714, ZNF594, RNF180, ABHD2, DPYSL5, MOAP1, MSL1, LRFN1, DAAM1, CNKSR2, FTSJ3, MDC1, OPHN1, ADD2, APC, USP10, APC2, ZNF501, SLC27A1, ZNF23, RAD18, AGAP2, SUV39H1, MAMLD1, PLXNB1, ZNF558, RALGAPB, EDC3, PANK4, ZNF212, GLIS2, C1orf21, BMP7, SYMPK, INTS11, CPLANE1, NELFB, LUC7L, TIMP3, SF1, RFX3, HNRNPM, PIK3R1, IVD, BAHCC1, ARHGAP23, EHMT1, DPF1, APBB2, TRIM39, ZBTB35, MSI1, LINGO1, TNRC6C, IWS1, LASP1, NFIA, AHDC1, GOLM1, ACTR8, DDB1, SAMD4A, PCYOX1L, COL11A2, ZNF304, RNF123, YLPM1, SPAG9, ILF3, STK11, MTX3, CREBZF, SMARCA4, NHSL1, ZNF629, DVL3, VANGL2, TP53, ZNF445, ATP11A, TUBB2A, HOXA7, DHODH, UNC45A, ASAP1, ZBTB17, DENND11, TMEM145, TOPBP1, NAT14, WSCD1, R3HDM1, SLC44A2, CLSPN, KIF1B, MCM4, HEATR6, AAAS, SAFB2, GLDC, SMAP1, HROB, SLC25A23, TSR1, PHF19, GPHN, ATXN2L, ZFP62, MAPK1, ZNF333, CXXC5, GAPVD1, FXYD6, TMEM259, ERBIN, IP6K1, ATXN2, RGS12, UNC80, VPS13D, AKAP8L, ZNF362, DPF3, MYH10, FYN, SAP130, CHST10, ITGA7, APPBP2, TSPAN11, TFCP2, NFIB, TECPR2, ACSBG1, SART3, FHIP1B, JAG1, MCM3, SRCAP, MBD5, BUB1, SPTAN1, CHST7, PRC1, RBM28, ARHGEF4, CABIN1, LRRC37B, ZNF713, PAPOLA, INTS4, HECTD1, DHX35, CDC7, PBX1, LPL, ZNF835, ADGRA3, OLFM2, HTT, SDHA, PHF6, STK38, BRD7, EGFR, ROBO2, ABHD17C, CRACD, LHFPL4, MTA2, SOS1, PIK3C2A, DOCK1, PIGQ, SH2B1, TUBGCP4, KBTBD7, CCDC85C, ATP13A4, GDAP1, KCNJ10, KCNIP1, MACF1, ADGRL1, PIK3R2, CORO2B, QTRT1, SLC12A9, EFS, CRTC3, PKMYT1, LARS1, ASPNAT, ZNF814, VGLL4, ATRN, TMEM94, SRGAP1, RBAK, FBXO34, TENM4, DDX42, CD82, SPTBN1, SCAF1, CASK, PIPOX, MVD, DUS3L, ADCYAP1R1, NCKAP1, MIER2, CDK11B, NAP1L4, TUBGCP5, PER1, DHX38, LMF1, ATF6B, KIAA0586, TANGO6, PPM1B, PCIF1, PRKCA, FAM131B, GPSM2, GAB1, MYO6, ATP2A2, STX6, FNBP1L, ZNHIT6, ZNF620, SEPTIN8, SLC23A2, LRATD2, SRBD1, CASP8AP2, NCBP3, USP4, TENT4A, SRGAP3, MTCL3, STRN4, DPF2, PHLPP2, KIF21A, ACTN2, BAP1, HCFC1, ZNF554, WIPF2, SYT17, PHF3, KLHL42, ZNF180, CLCN2, WDCP, CPNE4, MEN1, VPS52, CHD6, MCM2, KTN1, ZFAND3, KDM3A, DTX1, SMARCA5, BCL9, TBCD, DCAF7, SENP6, ZFP91, STOX2, TRAP1, CDC42BPA, MAVS, KMT2E, BTBD17, B4GALNT4, CTNND2, PNMA1, CCDC88C, FOXO3, DLGAP1, ACIN1, PPFIA3, ZMYND8, BICD1, RGMA, RALGAPA2, ZNF91, SUPT5H, PCDH19, UBE3A, ZDHHC23, DENND4B, NAA30, MMP16, TSPOAP1, RAB15, SIN3B, CLASP1, ZNF805, RBM33, ARID3B, AARS2, SLF2, PPFIA1, AFF4, MIEF1, PITPNC1, WNK3, AP1G1, LUC7L2, SETD5, CCDC80, RABL6, TRAPPC9, CEP97, ARHGEF17, MSI2, FOXRED2, PCDHGC3, TCF3, RANBP3, GNG7, SECISBP2L, NELFA, DDX19A, KMT5B, SORBS1, NUFIP2, BAZ2B, GARRE1, FBXO11, ZHX3, CCNK, SIPA1L1, TANC1, SGTA, SPG7, CCSAP, TNRC18, TNPO3, RASA3, GBA2, ZMIZ1, VWA8, TNK2, RAI1, CTU1, HNRNPR, GPRC5B, PRPF31, MAML2, CPT1C, FGFR3, NBR1, TAOK1, FUBP3, RBM5, DPP6, COL9A3, SCAP, ADORA1, PCDHB3, GRIK4, RNF38, KMT2A, ZNF609, PTPRD, RAB11B, CILK1, HNRNPUL1, ACLY, CCAR2, PKD1, MAGI2, ZNF275, HMGB3, PPP4R3B, RHOT2, TMEM198, REPIN1, BTBD7, ZNF493, RRN3, DHX33, ITPR2, KDM1B, SEC14L1, SENP7, MARCHF5, PCDH8, DLGAP4, IGDCC4, BAZ1B, USP48, TBC1D24, DAG1, ATP2B2, DTX3, PHLDB1, RNF157, ASTN1, MYO16, PHC1, NCAPG2, VAC14, SLC4A8, KCTD5, PDE9A, USP47, SART1, MTMR9, ZNF260, RBM23, NCAN, EDNRB, PREX1, AMZ1, HNRNPH1, CKAP5, BTBD9, CBX5, SETBP1, DPY19L3, CELF1, CPEB4, TJP1, PTPRS, PPAT, RBM4B, ZHX2, LRIG1, NETO2, DMRTA2, BLM, ERCC2, LRRC58, FNBP4, SPRED2, IFT140, TYRO3, NACC1, PLXNB3, CHDH, FAM168B, GTF2I, CLEC16A, MYBBP1A, SEPTIN10, PIAS4, PTBP1, PABPC1L, PDGFA, ZNF512B, SCRN1, FASN, DCAF11, DDHD1, PTCH1, CRMP1, ZNF559, SF3B1, DCLK2, NLGN4X, TELO2, RPAP1, WDR6, SFPQ, KDM3B, CBS, ADNP, ARHGAP5, TYK2, PCDHB8, LRRC4C, VPS53, PPARGC1A, PHLPP1, RBM10, TTC23, INTS1, PAG1, CTH, ZC3H3, TMEM170B, ZNF462, EXOC7, UBR5, ABCD2, DIP2B, CDC42BPB, HELZ2, RNF168, PRR12, PCM1, ADD1, UBN2, DTX4, EPS15L1, ADAM22, IRS2, TNKS, BRINP2, PDE4B, SEMA5B, ZNF665, PLCE1, WDR62, DAPK1, EXD2, CTNND1, KCNF1, SF3B3, ANAPC1, USP11, ACSF3, ZNF583, ZNF749, SOX8, ATXN1, CPNE5, HIPK2, NUCLEOLIN, BLTP1, STMN3, NR2C2, ANTXR1, ZSCAN25, DIDO1, PLXNA3, RALGAPA1, ZNF45, SMO, C2CD4C, ZFYVE26, MYO5A, SGSM2, WDR59, KIDINS220, ZNF319, NUP188, ZFYVE1, ZNF160, B3GAT1, TNPO1, SNX27, PJA1, TARDBP, KBTBD11, ZNF324, BRD3, EIF4H, TSHZ1, APBA1, NUCKS1, MLLT1, RING1, PLEKHG1, WEE1, ZNF146, AKAP6, ANKFY1, DHX57, FHIP2B, GATM, DCAF5, BRD4, SAP30L, MPDZ, GPR37L1, PCMTD2, ZNF671, VPS37B, CSTF2, SUPT16H, ZNF621, FBN3, NOS1AP, MTMR1, KCNC1, LRP4, ETV4, DHX30, DNAJB5, NAV2, LRRTM3, ANKRD13C, NOC2L, NRG2, ADGRB3, TTLL5, APBA2, MAGED4B, CTTNBP2, INHBB, SCAMP5, SCN8A, LMNB1, NCAPD3, COL5A3, CRKL, EML5, MED12, TOX4, DDX3X, ZBTB4, APOLD1, ZNF431, ELMO2, CLCN3, RGS6, ADGRB2, RHPN2, MDN1, TAFA5, DDAH1, PLEKHG2, MTMR3, EEFSEC, TEAD1, CDC14B, ZNF254, CALM1, MON1B, POM121C, SAFB, EYA2, NDE1, MGRN1, DIPK1B, CIC, RANBP10, CDK5RAP2, NF1, RSPRY1, NDOR1, EBF4, TP53BP1, NLGN2, PDS5B, LRRN2, COLGALT2, AGO1, CLIP2, AP5M1, RASA4, TLK1, TAF2, AP3D1, MTHFD1, RBSN, SALL2, GJC1, CD101, ATXN7L1, UNK, TMEM131, ZNF211, ARHGEF6, TMEM178A, PPIL2, USP8, ZNF343, NCOA3, GNAO1, CDH24, TECPR1, CASC3, SLC35F1, CADM4, CENPO, ZC3H4, LRP1B, ZDHHC22, MADD, GNAQ, RASSF2, REV1, IGF1R, WASF3, DGCR2, PTPN21, MAPT, RRM1, PPP2R5C, KCNQ2, SOS2, ZNF133, HIRIP3, TRIM24, RBM19, SLC6A1, CPSF2, CTCF, CREBBP, USP21, FAM199X, PRKDC, GABBR1, MPHOSPH9, DMWD, ZNF740, REV3L, BCAN, FAM168A, ARID1B, PIK3C2B, MAPK1IP1L, PCDHGC4, NBPF10, SPG11, CCDC124, PCNX3, KCND2, PROX1, BRD8, FAM161B, ARHGEF11, GEN1, ATP1B2, ARID4A, ZNF318, CBL, INO80D, ANKDD1A, AKT1, SPRY4, SRRT, SEPTIN7, ACSS1, BOD1L1, TBC1D5, ADGRL3, VPS39, GUCY1A2, ERBB4, ATN1, VASH1, XAB2, TRIB2, TLN2, SLC41A1, ZCCHC3, ZNF48, ARAP2, ATP9A, POLD3, ZFHX4, ANKS3, TRIM26, KMT2C, FADS2, CAMK2D, NCAM1, MEX3C, CRTC1, IPO9, ZMYM3, FAM120B, MEIS1, TCF4, MAP4K5, ZNF710, LENG8, LRP1, AASS, ARHGEF18, SYNRG, ZNF568, LRRC14, KAT2A, CMTR1, SOCS4, CPSF7, INTS3, KDM5B, ATXN7L2, CEP78, CUEDC1, MOV10, TLE1, PRPF6, PRAG1, CEP250, RUNDC1, EHMT2, PCDH17, FKTN, BCHE, NTN1, ZNF236, ATF7IP, SOX9, SMG7, SPOUT1, SFMBT1, UBAP2L, DISP2, TUBGCP3, GMEB2, SEMA6A, CEP350, TUG1, UBE2O, TOP2B, CHKA, ASAP2, KIF5C, CTPS2, NEK9, FOXJ3, FAM181B, VARS2, TM9SF4, CACTIN, ZGPAT, EWSR1, ADAR, CDC34, MLH3, PCF11, VAV3, PCNX1, SEZ6, DAGLA, NOTCH2, ARHGEF12, LRP3, CAPN10, RNF31, NRM, HECTD4, RAP1GAP, TNIK, CLIP3, ASCC3, TRIL, PBRM1, CDH4, POU3F2, POMT2, CNNM3, NAT10, GPT2, TSPAN3, PPP1R10, SPIRE1, NCOA1, PRPF8, PCDHB13, AKT2, NPNT, GAS1, CDK10, CDK14, FOXK1, RPA1, SPTBN2, DHX9, BBS1, SRRM2, ZXDB, PARP1, PUM1, GRIK5, ZNF532, SOX2, AGPAT5, ATP13A1, USP20, PTGFRN, SCAMP4, MYT1, DOCK6, FIGN, HNRNPUL2, UBR4, ZFTA, ATG9A, PLCG1, DVL2, ZNF664, POLA1, MED16, ZNRF3

Column: 40478_2019_819_MOESM6_ESM.xlsx-Descriptive_statistics-Housekeeping_gene_used_for_data_normalization; 40478_2019_819_MOESM6_ESM.xlsx-Pearson_correlation_analysis-Pearson_correlation_coefficient
Caption: using a set of GBM-specific housekeeping genes (HKG) on the cell grouping (Additional file **6**)  Additional file 6: List of housekeeping genes used for data normalization
Genes (17): RPL30, RPS14, RPS25, RPL37A, RPL36, RPLP1, RPS19, RPS26, RPL38, RPL37, RPL23A, RPL27A, RPL27, RPL41, SERF2, RPLP2, RPS27
